Gene lists read by software from the paper's tables and supplementary files (Rummagene). Names were converted to human gene symbols, whatever the organism studied; row order is not kept.

Genes (33): FGFR1, KEL, CLCN7, DRAM2, NPHS1, MAK, GJB2, DPYD, ASPM, TAS2R16, ARSA, BCL11A, FBN1, SCN5A, COL4A4, SLC17A5, ANK1, OTOF, MYH7, ABCA4, DHCR7, RAF1, ABCC6, STAT1, EYA1, CBS, HEPACAM, KRT14, SLC45A2, XDH, SPG11, CRYAB, RARS2
Column: 41598_2018_Article_38189.nxml--Symbol
Caption: We further integrated the **1**  Pathogenic mutations from derived allele to ancestral allele1:1 orthologueABCA4ABCC6NM_001171.5:c.1233 T>CANK1ARSAASPMBCL11ACBSCLCN7COL4A4CRYABDHCR7DPYDDRAM2EYA1FBN1FGFR1GJB2HEPACAMKELKRT14MAKMYH7NPHS1OTOFRAF1RARS2SCN5ASLC17A5SLC45A2NM_016180.4:c.987 A>GSPG11STAT1TAS2R16XDH

Paper: PMC6367327
